Gene lists read by software from the paper's tables and supplementary files (Rummagene). Names were converted to human gene symbols, whatever the organism studied; row order is not kept.

Genes (11): BGN BMP1 COL4A1 FBLN1 INHBA LAMC2 MEST P3H1 PCOLCE2 SFRP1 TIMP1
Column: 12575_2025_Article_297.nxml-Table_3-Gene

Genes (87): ABI3BP ADAM12 BGN BMP1 CALU CDH11 COL11A1 COL12A1 COL1A1 COL1A2 COL3A1 COL4A1 COL4A2 COL5A1 COL5A2 COL5A3 COL6A3 COL7A1 COLGALT1 COMP CTHRC1 CXCL1 CXCL6 CXCL8 DKK1 FAP FBLN1 FN1 FSTL1 FSTL3 GREM1 IGFBP3 IL32 INHBA ITGA2 ITGB1 LAMA3 LAMC2 LOX LOXL1 LOXL2 LRRC15 LUM MATN3 MCM7 MEST MMP1 MMP14 MMP3 MSX1 MXRA5 MYL9 MYLK NID2 NNMT P3H1 PCOLCE2 PDGFRB PLAUR PLOD1 PLOD3 PMEPA1 POSTN PRRX1 PVR SDC4 SERPINE1 SERPINH1 SFRP1 SFRP4 SPARC SPOCK1 SPP1 TAGLN TGFBI TGM2 THBS1 THBS2 THY1 TIMP1 TNFAIP3 TNFRSF11B TNFRSF12A VCAM1 VCAN VEGFA WNT5A
Column: 12575_2025_297_MOESM1_ESM.docx-1-Gene_Name

Paper: PMC12363065
